Gene lists read by software from the paper's tables and supplementary files (Rummagene). Names were converted to human gene symbols, whatever the organism studied; row order is not kept.

Genes (22): BAMBI, CACYBP, DUSP1, FASLG, FASN, GAPDH, GATA2, GATA3, GATA4, GATA6, GK, INSR, KL, MAP3K13, NF1, NR5A2, PRKCA, PTPN5, SMAD3, TEAD1, TEAD4, TTK
Column: Table_1.DOCX-0-Gene_symbol
Caption: per group. The qRT-PCR primers of selected genes and transcription factors are listed in **Supplementary Table S1**  Primer pairs for quantitative real-time PCR  Click here for additional data file

Paper: PMC7145905
